Source: Rummagene, which extracts columns of genes from supplementary tables. Genes are given as human symbols even where the study used another organism, and not in the table's order.

Genes (7): PCK2, SLC2A2, BECN1, G6PC1, MAP1LC3A, GAPDH, ATG5
Column: 12967_2024_Article_5060.nxml-Table_2-Gene

Genes (6): BECN1, MAP1LC3A, G6PC1, ATG5, SLC2A2, PCK2
Column: 12967_2024_Article_5060.nxml-Table_3-Name

Paper: PMC10964712
